Paper: PMC7815735
Source: Rummagene, which extracts columns of genes from supplementary tables. Genes are given as human symbols even where the study used another organism, and not in the table's order.

Column: 41598_2021_81260_MOESM1_ESM.docx-0-Supplement_Table_1_List_of_analyzed_single_nucleotide_polymorphisms_1
Caption: 33 immune checkpoint genes were analyzed for the association and response study (Supplementary Table **S1**)  Supplementary Information
Genes (27): CD160 CD226 CD244 CD27 CD274 CD276 CD28 CD40 CD47 CD70 CD80 CD86 CEACAM1 CTLA4 ICOS IDO1 LAG3 PDCD1LG2 PVR SIRPA TIGIT TNFRSF14 TNFRSF18 TNFRSF9 TNFSF14 TNFSF9 VSIR
